Paper: PMC7414100
Gene lists read by software from the paper's tables and supplementary files (Rummagene). Names were converted to human gene symbols, whatever the organism studied; row order is not kept.

Column: main.nxml--Sol-gels
Caption: osmolarity, pH, and Tgel of the developed sol-gels were found satisfactory as listed in **Table 2**  Physicochemical characteristics, gelation temperatures, and flow behaviors of DV thermoresponsive gels (mean ± SD, n = 3)F1F2F3F4F5F6F7F8
Genes (6): F2, F7, ATP5PF, F3, F8, F5
